Paper: PMC6597412
Gene lists read by software from the paper's tables and supplementary files (Rummagene). Names were converted to human gene symbols, whatever the organism studied; row order is not kept.

Column: jbc-22-219-s002.xls-jbc-22-219-s002-Supplementary_Table_2_Target_genes_for_3_miRNAs
Caption: genes for miR-148b-3p, 76 target genes for miR-190b, and 299 target genes for miR-429 (**Supplementary Table 2**)  Supplementary Table 2Target genes for 3 miRNAs
Genes (402): ABCA1, ABCB7, ABCD3, ABLIM1, ACVR1, ACVR2B, ADAM10, ADAM22, ADCY2, ADGRF5, AGFG1, AGO1, AGO3, AHDC1, AKAP1, AKAP11, AKAP7, AMER1, ANK2, ANKRD52, AP1G1, AP4E1, ARFGEF1, ARFIP1, ARHGAP21, ARHGEF12, ARK2N, ARL6IP1, ARL8B, ARPP19, ARRDC3, ATP11A, ATP2A2, ATP2B4, ATP6AP2, ATP7A, ATP8A1, B4GALT5, B4GALT6, BACH2, BAZ2A, BBX, BCL2L11, BHLHE41, BMP3, BRPF1, BTAF1, BTBD3, C1GALT1, C5orf24, C6orf62, CADM1, CAND1, CANX, CCDC6, CCDC71, CCKBR, CCT6A, CDC14A, CDK19, CDK5R1, CDK8, CFL2, CHD1, CHD7, CHD9, CHMP4B, CIT, CLCN3, CLCN6, CLOCK, CNOT4, CNOT6, CNTN4, COL2A1, CSF1, CSNK2A1, CTTNBP2NL, CUL5, CYB5R4, DCP1A, DCP2, DCUN1D3, DCUN1D4, DDAH1, DDX6, DEDD, DENND4C, DICER1, DIPK2A, DLG2, DMXL1, DNAJB12, DNAJB4, DNER, DNMT1, DOCK6, DPP4, DSC2, DUSP1, DUSP16, DYRK1A, DYRK1B, DYRK2, E2F3, E2F7, EFNB2, EGR3, ELAPOR2, ELAVL2, ELF5, EML6, EPHA4, EPN2, EPS15, ERLIN1, ERMP1, ESR1, ESRRG, F3, FAM168B, FAM234A, FAM43A, FBN1, FBXL19, FBXO11, FBXO28, FBXO33, FERRY3, FLOT2, FMNL3, FMR1, FOSB, FOXP1, FRY, FXR1, GABRA1, GADD45A, GAP43, GATAD2B, GDF6, GLRX5, GMFB, GPATCH8, GPCPD1, GPM6A, GPR137C, GRIN2A, GTF2H1, HCCS, HECW2, HIF1AN, HMGA2, HMGB3, HOMER1, HOXC8, HSP90B1, INO80, ITGA11, ITGA5, ITGB8, ITPK1, ITSN2, JARID2, JPH3, KAT7, KIAA0232, KIAA1217, KLF4, KLHL5, KMT2A, KPNA1, LDLR, LEPROTL1, LMTK2, LRP4, LRP8, LRRC41, LTBP1, LYSMD1, LYSMD2, LYSMD3, MACIR, MACROH2A1, MAF1, MAFB, MAFG, MAP1B, MAP3K4, MAP3K9, MCM3AP, MDFIC, MECP2, MED12L, MEOX2, MET, MGAT4A, MIER1, MITF, MLEC, MLLT10, MLLT6, MMD, MNT, MORF4L1, MOSPD1, MRAS, MRPS25, MTF1, MTMR1, MTMR10, MTMR12, MTMR9, MYBL1, NAP1L1, NCKAP1, NCKIPSD, NCOA1, NCS1, NEURL4, NEUROD1, NFAT5, NHS, NLK, NOG, NOVA1, NPEPL1, NPTN, NPTX1, NR3C2, NRAS, NRP1, NSD2, OBI1, ORMDL1, OSBPL11, OTUD4, OTX2, PAG1, PALS1, PBXIP1, PCDH10, PDE4B, PDE4D, PDE5A, PDIA3, PDK4, PHF20, PHF3, PHLDB2, PICALM, PIGA, PIK3C2A, PIK3R3, PITPNM2, PLAA, PNPLA6, POU3F2, PPARGC1A, PPP1CB, PPP1R10, PPP1R12A, PPP1R3B, PPP1R9A, PPP6R1, PRICKLE2, PRKAA1, PRKAG2, PRNP, PTEN, PTGES3, PTGR3, PTPRD, PTPRM, PWWP3B, QKI, RAB12, RAB14, RAB34, RAB39B, RALBP1, RALGAPB, RBFOX2, RBM24, RELCH, RGMA, RHOF, RICTOR, RLIM, RNF38, RNF44, ROBO1, ROBO2, ROCK1, RORB, RPS6KA5, RSBN1L, RTN3, RTN4, SACS, SBF2, SCN8A, SCN9A, SECISBP2L, SERBP1, SESTD1, SGCB, SGMS1, SH3PXD2A, SIK1, SIRT7, SIX4, SKP1, SLC16A6, SLC25A44, SLC26A4, SLC2A1, SLC2A3, SLC38A1, SLC38A2, SLC7A11, SLC8A1, SMAD2, SMAD5, SMARCD1, SMS, SNAP91, SNN, SNPH, SNX2, SNX27, SOS2, SOX5, SPIRE1, SPTY2D1, SRSF11, ST18, ST8SIA3, STARD13, STK38L, STRADB, STXBP5, SYNJ1, SYT1, SYT4, TACC1, TAF4, TBC1D8, TBL1XR1, TCF4, TEAD1, TENT2, TET2, TFRC, TGFA, TGIF2, TMED7, TMEM266, TMEM47, TMEM63B, TMEM9B, TMSB4X, TNFRSF1B, TNPO1, TNRC6A, TOMM70, TPGS2, TPPP, TRAK2, TRIM2, TXNIP, UBASH3B, UBE2D1, UBE2D3, UBE2W, UBE3B, UHMK1, USP32, USP33, USP37, USP38, USP47, USP48, USP6, VCF1, WASL, WDR20, WDR47, WNT1, WNT10B, XPO4, YWHAB, ZBTB18, ZCCHC2, ZDHHC17, ZDHHC23, ZDHHC7, ZFPM2, ZFYVE26, ZMAT3, ZNF217, ZNRF1

Column: jbc-22-219-s002.xls-jbc-22-219-s002-Unnamed_1
Caption: genes for miR-148b-3p, 76 target genes for miR-190b, and 299 target genes for miR-429 (**Supplementary Table 2**)  Supplementary Table 2Target genes for 3 miRNAs
Genes (76): ADAMTS9, AGFG1, ARF4, ARPC5, BACH2, BCL11A, BNIP3L, CDH2, CDIN1, CHD7, CLOCK, CPOX, DENND5B, DMD, DMXL1, DVL3, FBN1, FBXO33, FNDC3A, FOXP2, GDAP2, HAS2, HECA, HGF, IGF1, IL6ST, KCNQ5, KLF6, MAP1B, MED4, MEF2A, MTMR6, MTX3, MYCBP2, MYEF2, MYO5A, NBEA, NEUROD1, NLGN1, NUCKS1, OSBPL6, OTUD4, PAX3, PAX6, PLCB4, PLEKHF2, PTHLH, PTPRS, ROCK1, RPS6KA3, SCO1, SEC23A, SLITRK1, SPRED1, SPTBN1, STK24, STK35, SYNJ1, TBC1D14, TCF4, TMEM161B, TNRC6A, TP53INP1, TRIM36, TSHZ1, USF3, WDFY3, WDR44, WSB1, XRN1, ZBTB41, ZMYND11, ZNF264, ZNF608, ZNF697, ZNF850

Column: jbc-22-219-s002.xls-jbc-22-219-s002-Unnamed_2
Caption: genes for miR-148b-3p, 76 target genes for miR-190b, and 299 target genes for miR-429 (**Supplementary Table 2**)  Supplementary Table 2Target genes for 3 miRNAs
Genes (298): ADAMTS3, ADIPOR2, AGFG1, AMFR, ANK3, ANKRD28, AP1S2, ARHGAP19, ARHGDIA, ARHGEF3, ARID4B, ARL5A, ASH1L, ATP11C, ATP2A2, ATXN1, BAP1, BASP1, BAZ2B, BBX, BNC2, BRMS1L, BRWD1, BTF3L4, CAB39, CALU, CAMSAP2, CBX5, CDR2, CDYL, CELF1, CERS6, CFL2, CHD1, CHD9, CILK1, CITED2, CLASP1, CLASP2, CLIC4, CNEP1R1, CNN3, CNOT6, CNOT7, CORO1C, CREB5, CRKL, CSNK1G3, CTDSPL2, CYP1B1, CYTH3, DCBLD2, DCUN1D1, DENND1B, DENND5A, DENND5B, DIXDC1, DLC1, DNAJB6, DNMT3A, DOCK4, DPY19L1, DUSP1, DZIP1, E2F3, EFNA1, EGLN1, ELAVL2, ELK4, ELL2, ELOC, EPS15, ERRFI1, ETS1, EVI5, FAM8A1, FBXO33, FBXW11, FBXW7, FEZ2, FIGN, FMR1, FNBP4, FNDC3B, FOXF1, FRMD4B, FRS2, FSCN1, FSTL1, FXR1, FXR2, GABPA, GAN, GATA2, GMFB, GPM6A, HAPSTR1, HECTD2, HIPK1, HMBOX1, HMGB3, HNRNPU, HOOK1, HS2ST1, HS3ST1, HSPA9, IER5, IFIT5, INTS8, JAZF1, JUN, KANK1, KDR, KHDRBS1, KIF13A, KLF10, KLF12, KLF9, LATS2, LBR, LHFPL6, LMO7, MAP4K3, MAP4K4, MAP4K5, MAPK1IP1L, MAPK7, MAPRE1, MARCKS, MATR3, MCFD2, MED13, MIER3, MKLN1, MMD, MPRIP, MRTFB, MSL2, MTF2, MYB, NAB1, NAP1L5, NAPB, NBR1, NCOA2, NCOA3, NEGR1, NFIA, NFIB, NFYA, NOG, NPNT, NR3C1, NRBP1, NRIP1, NUDT4, NUFIP2, NUP153, ONECUT2, ORMDL3, OSTM1, OTUD4, OXR1, PAIP2, PAM, PAPOLA, PARD6B, PCLAF, PDIK1L, PDPK1, PDS5B, PHF6, PHTF2, PIKFYVE, PKD1, PKIA, PLCL1, PLPP3, PLS3, PMAIP1, PPM1F, PPP1R18, PPP1R9B, PRDM1, PRKACB, PSD3, PSIP1, PTEN, PTPN11, PTPN13, PTPN14, PTPN21, PUM2, QKI, R3HDM2, RAB11FIP2, RAB21, RAB8B, RAC1, RANBP9, RAP1B, RAP2C, RASSF8, RBFOX1, RBFOX2, RBM12B, RDH10, RECK, REEP1, REV1, RGL1, RHOA, RIC1, RND3, RNF38, RPS6KA3, RPS6KB1, RTF1, S100PBP, SBF1, SCAMP1, SCD, SEC23A, SEC24A, SECISBP2L, SEMA6D, SESN1, SHCBP1, SIAH1, SIRAL1, SLC23A2, SLC38A2, SLC39A14, SMAD2, SMARCAD1, SOCS6, SP1, SPTSSA, SRP72, SSR3, ST3GAL2, STK4, STYX, SUZ12, SYDE1, SYNJ1, SYT1, SYVN1, TAF4, TARDBP, TBC1D15, TBC1D22B, TBK1, TBL1XR1, TBP, TENT4B, TFAP2A, THAP1, THSD7A, TIMP2, TMCC1, TMEM170B, TOB1, TP53INP1, TRIM33, TSC22D2, TUBB, UBE2D1, UBE2I, UBE2W, UBQLN1, ULK2, USP31, USP6NL, VEGFA, VLDLR, WAPL, WASF3, WDFY3, WDR82, WIPF1, WWC3, XIAP, YOD1, YWHAB, YWHAG, ZBTB38, ZC3H6, ZCCHC24, ZDHHC17, ZEB1, ZEB2, ZFHX4, ZFPM2, ZFX, ZNF217, ZNF292, ZNF711
